Source: Rummagene, which extracts columns of genes from supplementary tables. Genes are given as human symbols even where the study used another organism, and not in the table's order.

Genes (7): ARID1A, BRAF, CTNNB1, KMT2C, NRAS, TERT, TP53
Column: 13045_2022_1396_MOESM3_ESM.xlsx-Sheet1-Unnamed_8
Caption: Additional file 3: Table S9: Information of top 20 gene mutation sites

Paper: PMC9814336
